Paper: PMC10806268 (part 140 of 167)
Source: Rummagene, which extracts columns of genes from supplementary tables. Genes are given as human symbols even where the study used another organism, and not in the table's order.

Column: mmc5.xlsx-h_all_v2022_1_Hs_symbols-Unnamed_779
Genes (204): AARS2, ABHD17B, ACP6, AKAP5, ALKBH5, AMIGO1, ANGPTL6, ANKRD53, AQP1, ARHGEF5, ASCL1, ATAD3A, ATG12, ATP1A4, ATP4A, AURKA, BANF1, BBS1, BBS2, BICDL1, BNIP3, CACNG1, CALCOCO1, CAPRIN1, CCNG1, CCNP, CD163, CD86, CDC25C, CDH23, CDK1, CEMIP, CLDN2, CLDN5, CNBP, CORO1B, CPNE1, CPXM1, CRIPTO, CTDSPL2, DYRK3, EGFL6, EIF5A2, ENO4, FNIP1, FOXO4, GZF1, H2BC14, H4C1, HLA-DOB, HTRA1, IL12B, IL15RA, ISG15, ITGA7, ITGAV, KEAP1, KIF20B, KLHL9, KLK7, LAMA4, LATS1, LCP1, LIF, LIN28A, LRRC52, LRTM2, LTF, LY6H, LY75, MAGED1, MAP3K21, MARS2, MAX, MBD4, MCM2, MFSD2A, MLST8, MMP16, MNDA, MRM3, MRPL32, MT3, MTMR9, MUL1, MYC, NASP, NCAM2, NCBP1, NCK1, NDE1, NDUFA13, NDUFS8, NECAP2, NEFH, NOS3, NTF3, NUBP1, NUGGC, OR1D2, OR4F17, OR5T3, OXR1, PAX8, PCGF1, PDGFB, PDHB, PDLIM7, PIP4K2B, PLA2G10, PMAIP1, PMPCB, PMS2, POGLUT1, PPARG, PPP3CA, PRAMEF22, PRKAA2, PROP1, PRPSAP1, PTGS2, PURA, RAB15, RAB41, RAPH1, RASGRP4, RB1, RBMS1, RELB, RHOB, RHOH, RIC8B, RINT1, RNF213, RPL4, RPLP1, RTN4, RYR2, SDAD1, SDHC, SEC22B, SESN2, SH2D1A, SHISA7, SLAMF9, SLC29A3, SLC2A9, SLC38A1, SLIT3, SMAGP, SORL1, SPHK1, SPI1, SRC, SRD5A2, SSRP1, STARD13, STAT1, STK11, STMN3, SUPT3H, SUPV3L1, SYK, SYT17, TAF9B, TANC1, TCF3, TCL1A, TEX22, THAP11, TMEM108, TMEM63C, TMIGD3, TNFRSF4, TNFSF11, TNFSF4, TNNI3, TP53, TRNP1, TRPC3, TYK2, TYRO3, UBA1, UBE2G2, USP4, USP9X, UTRN, VAMP4, VDAC1, VIP, VRK3, VRTN, WNT2, XPO1, XYLT2, YBX1, YY1, ZDHHC7, ZMYM4, ZNF117, ZNF175, ZNF639, ZNF677, ZPR1

Column: mmc5.xlsx-h_all_v2022_1_Hs_symbols-Unnamed_780
Genes (208): ABCC8, ABHD6, ACVR2A, ADAM17, AKIRIN1, AKR1D1, AP1S2, APOC3, ARHGAP6, ASCL2, ATAD3B, ATP1B1, ATP5F1A, ATP5MF, ATP8A2, AZU1, BAD, BAG5, BBS2, BBS4, BCL2, BEST1, BMAL1, BMP7, BOK, BRAF, BRCA2, BRIP1, C1orf146, C3, C7, CCDC136, CCDC186, CCR2, CD180, CD200, CFAP69, CHD8, CHST2, CLDN1, CNOT9, CRIM1, CSDE1, CSMD1, CTNNBIP1, CTR9, CUL7, CXCR4, CYTH2, DOT1L, DTNBP1, DYNC2LI1, EGFL7, ENPP3, EXD2, FANK1, FEZ1, GNPTG, GPR68, H2BC8, HAP1, HSD17B7, HSPB3, IFIH1, IL10, IL12RB1, INA, IQGAP1, ITGA9, ITGAX, JADE1, JPH2, KCNJ8, KLHL41, LAMA5, LEP, LIG1, LIN7C, LMO1, LYN, MC1R, MCM5, MED1, MELK, METTL3, MIIP, MME, MOB2, MPL, MRGBP, MRPL11, MT-ATP6, MVP, MXD1, MYD88, MYO15A, MYO18A, NBR1, NCAM1, NCK1, NDP, NDUFV2, NECTIN2, NEDD4, NEFL, NOTCH1, NTF4, NTM, NTN4, NUCLEOLIN, OGT, OMD, OR5T1, OTX2, PAGE4, PALMD, PCM1, PDE8A, PDGFRA, PDLIM4, PGLYRP1, PHF14, PIGP, PLA2G4C, PLEKHG6, PML, POLE4, PPP2R1A, PRAMEF15, PRKAA2, PRKAR1A, PROX1, PRPSAP2, PRTN3, PSEN1, PTEN, PTGDR, PTK2, RASSF5, RBBP4, RBMS2, REST, RHBDF2, RNF43, ROR2, RPLP2, RPS3, SCIMP, SDHD, SEPTIN3, SFRP2, SGPL1, SHISA8, SHISA9, SHQ1, SLC1A3, SLC39A8, SLC39A9, SLC7A3, SLMAP, SMARCA1, SMPD1, SNCA, SNX14, SPDYC, SPP1, SPSB2, STAT3, STK11, STX16, SYT7, TAF1, TCF7, TEK, TLE6, TNF, TNFRSF9, TNRC6C, TPBG, TREM2, TRIM51, TRIP4, TRPM2, TRPT1, TRPV1, TUBA4B, TXK, UBA7, UBB, UBE2H, UGT2A2, USP1, USP9Y, VASP, VMP1, VPS26A, VPS52, WNT3, XKR9, YWHAE, ZBTB4, ZFP36, ZMYM3, ZNF177, ZNF219, ZNF304, ZNF589, ZSCAN5B

Column: mmc5.xlsx-h_all_v2022_1_Hs_symbols-Unnamed_781
Genes (207): ABCG4, ADGRB3, AGAP9, AICDA, ANO1, AOC3, AP1G2, AP1M1, ARRB1, ASCL3, ATM, ATP1B2, AURKC, AZU1, BAG4, BCAR3, BCL2L1, BRCA1, BRSK1, C1GALT1, CAB39L, CACNG7, CATSPERB, CCNQ, CD1A, CD46, CD68, CD84, CDC42, CDC50A, CHMP5, CLDN9, CLIC3, CLRN2, CLTCL1, CNOT8, COXFA4, CYP26B1, DAP3, DEFA1B, DHFR, DNAJC17, DSN1, EGFL8, EIF4ENIF1, EPCAM, FIGNL1, GDF15, GFRAL, GINS1, GJC2, GLTP, GOLGA8B, GPC3, GPRC5B, GTPBP1, H3C8, H4C4, HOATZ, IFNB1, IFNG, IFT52, IL13, IL23A, INSR, ITGAD, ITGB1, ITGB1BP1, JAM2, JHY, JUN, KCNAB1, KCNJ10, KCTD5, KLF3, KRIT1, KRT75, LAMB1, LETM1, LIG3, LMO2, LRRC24, LTB4R2, LYN, MACO1, MAP1S, MAP4K4, MAPKAPK2, MAVS, MECP2, METRN, METTL14, MME, MMP9, MPHOSPH8, MRPL33, MRPL9, MT-ATP8, NAIP, NCAM2, NDN, NDUFV3, NEK2, NEURL1, NEUROD1, NIN, NLRX1, NPAS1, NPFF, NSFL1C, NTRK1, NUMA1, OGT, OPRPN, OR4K15, OR8K1, ORC1, P2RX4, PBX1, PDK1, PHF10, PIP4K2B, PNLIPRP2, PRAM1, PRKACA, PRMT6, PSAP, PSEN1, PSEN2, PSMD6, PTAFR, PTGER4, PTH, RBSN, RPA2, RPL15, RTCB, RTN4R, SALL1, SELENOK, SEMA4C, SEMA5A, SERINC1, SIX4, SLC25A31, SLC30A5, SLC35B4, SLC35C1, SLC9A1, SLN, SMAD2, SMPD2, SORL1, SOX9, SPAST, SPATA16, SRC, STAT5B, STAT6, STX11, SUMO1, SYT4, TACR1, TAF9, TBC1D2, TBC1D7, TBL1XR1, TBX20, TESK1, TIPE3, TMCC3, TMEM108, TMEM150C, TNFRSF11B, TNFRSF4, TNFSF18, TNR, TPM1, TRAF6, TRIM21, TRIM46, TRIM52, TRPV1, TSPYL6, TTBK1, TTLL4, TYK2, TYRO3, UBE2A, UBE2B, UBE2I, UPF1, USP27X, VBP1, VCP, VGLL4, VSNL1, WNT5A, YTHDF1, ZEB1, ZFP14, ZFP36, ZMYM6, ZNF107, ZNF180, ZNF496, ZSCAN22

Column: mmc5.xlsx-h_all_v2022_1_Hs_symbols-Unnamed_782
Genes (203): ABHD6, ACOD1, ACTB, AHNAK, ANKRD53, ANKZF1, AP1M1, AREL1, ARHGAP9, ARL8B, ARRB1, ATP1B3, ATP5MJ, BAG2, BBS4, BCL10, BDKRB1, BFAR, BMP7, BMPR2, BPIFB3, BRAF, BTG2, C3AR1, C7, CALHM6, CAPN3, CASP9, CASTOR2, CBX2, CCDC154, CCDC170, CCDC32, CCN4, CD3E, CD40, CDC6, CDH1, CEP57, CETN2, CFAP69, DPY30, DTNBP1, DYRK2, EPGN, ERAP2, EXOSC5, FGF19, FOXH1, GLRX5, GOLM1, H4C6, HACD3, HIF1AN, HRAS, IL17RA, IL27RA, INA, INPP5E, INSRR, IRX3, ITGAE, ITGB1BP1, ITGB3, KCNJ11, KCNK13, KGD4, KLHL22, LALBA, LAMB2, LARS1, LAT2, LGALS3, LIG4, LMNA, LTBP4, MAD2L1, MAP1S, MAP3K7, MBTD1, MECP2, MED11, MEF2A, MLIP, MMP11, MMP2, MOGAT3, MRPL1, MRTFB, MT-CO1, MYORG, NBL1, NCK1, NDUFS4, NEDD9, NF1, NFKB1, NPHP1, NTRK2, NUP98, NUPR2, OPRM1, OR5M9, OR8J3, ORC4, P2RY6, PALB2, PBX2, PDGFRB, PDLIM1, PF4, PHF21A, PI4K2A, PMFBP1, PPP1CA, PPP1R9B, PPP4C, PRDM12, PRKAR2A, PRMT7, PRRX2, PSD, PSEN1, PSKH1, PSMB9, PTCH1, PTGS2, PURA, RAB3A, RAPGEF2, RBKS, RFLNB, RGMA, RGR, RNASEK, RNF14, RNF8, RPA3, RPL23, RPRD1A, RPTOR, RTRAF, S1PR2, SBK1, SCT, SFRP4, SH3GLB1, SKIL, SLC22A15, SLC39A10, SLC61A1, SMAD3, SMO, SNCA, SNX6, SOS1, SP1, SP110, SP5, SRC, SREBF1, SSTR4, STK4, STX10, SUPT6H, SVIL, SYMPK, TBX1, TCF15, TCTN2, TEX15, TFRC, TIGAR, TNXB, TP63, TPR, TREM2, TRIM25, TRIM39, TSSK1B, TYMS, TYRO3, UBE2B, UBE2L3, UBE2R2, UBE3A, UCP1, UIMC1, UNC119, UQCC1, VAMP8, VCL, VHL, VPS33A, VTCN1, WDR19, WNT6, YWHAE, ZBTB26, ZIC1, ZMYM5, ZNF202, ZNF304

Column: mmc5.xlsx-h_all_v2022_1_Hs_symbols-Unnamed_783
Genes (201): ABCG5, ACO1, ACOD1, ACVR1, AKAP12, APOD, APPL2, AQP3, AR, ARF3, ARR3, ASAH2, ATP2B4, AURKA, B2M, BAP1, BARHL2, BBS7, BCCIP, BCR, BDKRB2, BECN1, BMAL2, BORCS8-MEF2B, BTNL8, CAMK2N1, CAMP, CAPRIN2, CD1B, CD28, CDC20, CNTN2, CSRNP1, DACT1, DCAF15, DEFB104B, DENND2B, DNAJC10, DSG4, EIF5A2, ELOB, EPO, ETV7, EXOC1, FAM20C, FEZ2, FXYD2, GALNTL6, GGNBP2, GHRL, GMFG, GRAPL, H2AB1, H3-3A, H4C12, H4C15, HCN3, HERC2, HHATL, HYAL2, IFT74, IKBKE, IL15, INCA1, ITGAL, ITGB5, IWS1, JADE1, JKAMP, KCNAB2, KCNK12, KNTC1, KRT75, LAMC2, LHX8, LIMK2, LIPC, LMO7, LRTM2, MAFA, MAP3K13, MAP3K15, MAVS, MCCC2, MEF2C, MMP14, MT-CO2, MYADM, NAT10, NCK1, NDN, NEDD9, NEK2, NEO1, NF2, NFKBIA, NIPAL3, NPPA, NR1H4, NTRK3, OR5M10, OR8J2, ORC5, OSTC, OTX2, P3H1, PARP10, PBX3, PCGF1, PCSK1, PCYT1A, PDGFA, PDK1, PGF, PIAS2, PIGO, PINK1, PLA2G10, PLAAT1, POLR2L, PPID, PPP1CC, PRAMEF12, PTH, PTHLH, PTPN6, PYGO2, RAB22A, RAB27A, RAB29, RABEP2, RABGGTA, RAVER2, REG3A, RGS7, RHEB, RHOT1, RNF113A, RNF125, ROCK2, SDC4, SELENOK, SF3B6, SLBP, SLC12A6, SLC25A33, SLC2A3, SLX4, SMAD1, SMAD4, SNAI2, SNRPB, SOAT1, SOX9, SP100, SPC25, SPHK1, SPHK2, SPINK9, ST18, STAR, STRADA, SUPV3L1, SYT3, TBC1D14, TBCA, TBX2, TCF21, TEX101, TEX14, TGFA, TMCO1, TMEM38A, TMEM63B, TRAF2, TRAF6, TRAPPC12, TRIM21, TRIP10, TRIP4, TRPV4, TSC1, TUBA4B, TYR, TYROBP, UBE2D1, UBE2N, UCP2, UHRF2, UNC5C, USP44, VDR, VIL1, WFS1, WNT7A, YWHAH, ZBED2, ZC3HAV1, ZNF205, ZNF276, ZNF317

Column: mmc5.xlsx-h_all_v2022_1_Hs_symbols-Unnamed_784
Genes (205): ABCC11, ABCG8, ABHD6, ABI3, ACOD1, ACOT1, ADCY10, AGPAT5, ANGEL2, AP3D1, APBA3, ARAP3, ARHGEF2, ARRB2, ASPA, ATAD5, ATG13, ATM, ATP2A1, ATR, AVPR1A, BAK1, BANP, BCL10, BDNF, BECN1, BMP7, BNIP3, BTK, C1GALT1, C8A, CACNA1A, CALM1, CD1C, CD36, CD44, CDC42BPA, CDC42SE1, CDH1, CDKN2A, CDON, COL23A1, CUL4B, CYP39A1, DDRGK1, ENTPD8, ENY2, EREG, EZR, FBH1, FEZ1, FSIP2, FUZ, GATAD2A, GDF5, GDF6, GRAMD1B, GRB2, GRHL2, H2BC6, H4C11, HAUS8, HES4, HES6, HYAL3, IFNK, IL16, ILK, ITGA2, ITGAM, ITGB6, JAM3, KANSL3, KCTD5, KIF14, LGR6, LILRA4, LLGL1, LLGL2, LMX1A, MAD2L1, MAGT1, MAP9, MARCHF9, MARCO, MEF2C, MEFV, MINK1, MMP14, MOB1A, MPL, MRPL57, MSGN1, MT-CO3, MYO1B, NAA11, NAT10, NCAPD2, NEK3, NEUROD1, NF1, NGFR, NIT1, NKAP, NKX1-2, NOTCH2, NPPC, ODF1, OR5M1, ORMDL3, OXT, P2RX1, PANX2, PDGFB, PDK2, PDP2, POGLUT1, PPP1R1B, PPP2CA, PPP2R5A, PRAMEF8, PRDM1, PSEN1, PSMD2, PTHLH, PTPN1, PTTG1IP, QKI, RAB25, RAB29, RABGGTB, RAC2, RERE, RHO, ROR2, RPL26, RPRD2, RTEL1, RTRAF, SELENOK, SELENON, SERPINE2, SETMAR, SH2D2A, SHH, SINHCAF, SLC1A1, SLC25A44, SLC2A4, SLC35B2, SMAD2, SMAD4, SMAD5, SMPD1, SNPH, SOCS3, SORL1, SOX11, SPARC, SPDYE4, SPEF2, SPHK2, SPSB4, STAT1, STAT3, STK10, STK3, STX4, SVOP, SYCP1, TAOK2, TBC1D24, TBCC, TBX2, TBX5, TEX12, TGFB1, TMEM79, TMSB10, TRADD, TRIM25, TRO, TRPM2, TRPM8, TRPV6, TSC2, TSPO, TYROBP, UBE2D2, UBE2NL, UBE3A, UCP3, UMOD, VCY, VEGFA, VPS54, WNT7B, XBP1, ZBED3, ZBTB7A, ZDHHC9, ZNF217, ZNF319, ZNF581, ZYX

Column: mmc5.xlsx-h_all_v2022_1_Hs_symbols-Unnamed_785
Genes (201): ACOT6, ACTN1, ACVR2A, ADAMTS9, AKIRIN1, AP3D1, ARF4, ARR3, ARRB1, ATAT1, ATP1B1, ATP4B, B2M, BCL2, BLOC1S5, BMPR1B, BSG, BST2, BSX, C5, C8A, C8B, CACNA1B, CACNB4, CAPN2, CARTPT, CD1D, CHCHD10, CHRNA9, CKAP5, CLEC7A, CLN6, CNOT6, DDR2, DHX29, DNAI7, DUOX2, EIF2AK3, EIF2AK4, ERAP1, ERCC3, ESYT2, FASLG, FBXO10, FBXW5, FIGLA, GFUS, GRHL3, GRK1, H4C3, H4C6, HES5, HPS4, HYAL2, HYAL3, IER3IP1, IKBKE, IL17A, INHBA, ITGA4, ITGAV, ITGB7, KIF14, KLF13, KLHL22, LAMB2, LBP, LLGL1, LOX, LRP8, MACROH2A1, MACROH2A2, MAGEA3, MALT1, MAP4K3, MBTPS2, MCOLN1, MEAK7, MED11, MED16, MEF2D, MIF, MKRN3, MMP20, MNS1, MOV10, MRPL19, MSH2, MT-CYB, MTSS1, MVB12A, MYOM2, NEDD4, NEDD9, NEUROD2, NEXN, NF1, NF2, NLRC5, NME4, NME9, NPHP1, NPR2, ODF2, ONECUT2, OR9G1, OTULIN, OXTR, P2RX3, PCSK2, PDK2, PIM1, PLA2G6, PPIL1, PPP2R1A, PPP3CA, PRAMEF17, PRDM12, PRKCG, PSEN2, PTK2, PTMA, QARS1, RAB14, RAC1, RAG1, RMI1, RNFT2, RPS6KA2, RTN4, S100A12, SART1, SCYL1, SHANK1, SHOX2, SLAMF8, SLC1A2, SLC22A16, SLC25A23, SLC2A5, SLC35E3, SLIT2, SMAD3, SMAD5, SMAD7, SMO, SMU1, SMYD2, SNCA, SNX4, SOS1, SOX9, SPEF2, SPG11, SPI1, SPIRE2, SPP1, ST8SIA4, STAT2, STAT5A, STX7, SUMO1, SUPT4H1, TAF2, TAOK1, TAOK3, TBCD, TBX19, TBX5, TBX6, TCEAL7, TCTA, TENT4B, TENT5C, TEX11, TGFB2, THRA, TNIP3, TRIM63, TRIM64B, TSC1, UBE2D3, UBE2L3, UBE2L6, UBE2N, UBR5, UQCC2, UQCRC1, USP15, VCAM1, VCPIP1, VGF, WAS, WNT3A, WNT8A, WRNIP1, XAB2, XDH, YEATS2, YY1AP1, ZNF224

Column: mmc5.xlsx-h_all_v2022_1_Hs_symbols-Unnamed_786
Genes (202): ABCC10, ACKR3, ALKAL1, ALOXE3, ANKIB1, ARL4D, ARRB2, ARRDC3, ASB6, ATP10A, ATP1B1, ATP2B4, ATP5F1A, ATXN7L3, AXIN1, AZU1, BAG4, BATF3, BCL3, BST2, C5AR1, C8B, C8G, CA2, CACNA1C, CD1E, CD4, CDC25A, CDC27, CDC42SE1, CDK16, CENPT, CFAP43, CHCHD10, CNOT6, CUL4A, CXCL10, DNAJA3, EIF2AK4, EIF4E2, EIF5A2, ELP2, FBH1, FGF1, FSCN1, FZD5, GABBR2, GALNT16, GATD1, GOLGA7, GON4L, H2BC17, H4C8, HPS4, HVCN1, IFT56, IL18, ITGAL, ITGAX, ITGB8, IWS1, JPH1, KDM4D, KEAP1, KLF4, LAPTM5, LCK, LILRA2, LIN28A, LMNA, LOXL2, LXN, LZTFL1, MAF, MAFG, MAPT, MEIS1, MLH1, MLST8, MRPL44, MRTFA, MSX2, MT-ND4, MTTP, MYLK3, MYOM2, NAV3, NCOR1, NEUROG1, NF1, NF2, NFATC2IP, NKX6-1, NME5, NMT1, NOTO, NPHS1, NPY5R, NR0B2, NR4A3, ONECUT3, OPA1, OR52P1, OR5AK2, P2RX4, P2RX7, PDE2A, PDGFRA, PDK3, PHOX2A, PIK3CD, PLA1A, PLA2G10, POGLUT1, PPM1D, PPP1CA, PPP1R9B, PPP2R2A, PPP3CB, PRAMEF11, PRDM2, PRDX2, PRF1, PRKCI, PRPH2, PSG9, PSPC1, PTPN2, PTPRB, RAC2, RAG2, RARA, RB1CC1, RIPK1, RPS27, RPS6KB1, SECISBP2, SEMA5A, SEPTIN2, SERINC1, SERPINB3, SERPINE1, SERPINF1, SFTPA1, SLA2, SLC25A46, SLC39A7, SLC45A3, SLIT1, SMAD2, SMAD4, SMURF1, SMURF2, SNAI1, SNAP29, SNX3, SOCS5, SOX1, SPINK8, SPTA1, SPTBN1, SRD5A1, STAT5B, SUPT5H, SUSD2, SYNJ2BP, SYNPO2L, TAF4, TBC1D24, TBCE, TBCK, TBX3, TBX6, TGFB3, TIMP1, TMEM183A, TNFSF4, TOMM20, TRA2B, TRAPPC14, TRIM41, TRIM49C, TSG101, UBE2E1, UBE3A, UCHL1, UQCRFS1, URI1, VEGFA, VEZT, WDPCP, WIPF1, WNT5A, WNT8B, WRNIP1, WWC2, XCL2, XPO5, YPEL5, ZNF335, ZNF410, ZNF44

Column: mmc5.xlsx-h_all_v2022_1_Hs_symbols-Unnamed_787
Genes (202): ACR, ACTA2, ACVR2B, ADAM21, ADAMTS9, APOL1, ARHGEF2, ARRB2, ASB1, ASIC4, ATG16L2, ATL1, ATP6V0D1, ATP8B2, AXIN2, BMP15, BNIP1, BNIP3, BRCA1, BTG2, C8G, C9, CA9, CACNA1D, CAPZA3, CAT, CC2D1A, CCL3L3, CCNL1, CCR2, CD1C, CD4, CD44, CDC25B, CDK1, CDK5RAP1, CEACAM1, CEP63, CEP76, CEP89, CHDH, CLEC7A, CLIP2, CLTB, CPLX3, CRACD, CTC1, CTNNBIP1, CYSTM1, DELE1, DEPDC5, DTNBP1, DUOX2, ELAPOR1, EPB41L5, EPG5, EXOSC5, FGF10, FOXI3, FZD3, GBF1, GID8, GPR150, H3C6, H4C2, HES3, IGF1, ILF3, IMP3, IMPACT, INSM1, ITGAV, ITGB1, JAK1, JMJD4, KDR, LAMP2, LCN1, LEFTY2, LMX1B, LRP1, LXN, MAFG, MAGI2, MAIP1, MAK, MAP1S, MAP3K15, MARK3, MASTL, MCM8, MEIS2, MEPCE, METTL16, MMP8, MON1A, MT-ATP6, MT-ND5, MTMR14, MTNR1B, MUC1, NBAS, NEDD9, NF1, NFATC2, NFYA, NID1, NKX3-2, NNAT, NOS1, NPM1, OAZ1, OR51G2, OR5B2, ORC2, P2RX5, PAFAH1B1, PAK1, PANK2, PCGF2, PDC, PDE3A, PEG3, PKM, PKN1, PPARA, PPP1R9A, PPP4C, PRAMEF6, PRDM14, PRPF4, PTER, PXDN, RAF1, RARS1, RBM15, RET, RIC8A, RIPK2, ROCK2, ROPN1L, RPS15A, RPS6KA4, RPTOR, SALL4, SAR1B, SEC16A, SEC16B, SEMA6D, SERPINE3, SESTD1, SFTPD, SH2D2A, SIPA1L2, SLC6A9, SLF2, SLIT3, SMAD5, SOX13, SOX2, SOX6, SPATC1L, SPHK2, SRC, SRSF7, STK26, STMND1, STX3, SULT1E1, SUPV3L1, SYK, TAF5, TBC1D3, TBC1D31, TBX3, TCP1, TEK, TEX19, TGFA, TIMP2, TOLLIP, TRAF4, TRIM67, TRPV1, TULP3, TWSG1, TYW1, UBE2G1, UCHL3, UCN, UFM1, UQCRH, USP17L8, USP3, USP7, VAMP7, WNT10B, WNT7A, ZC3H12A, ZC3HAV1, ZFAT, ZNF589

Column: mmc5.xlsx-h_all_v2022_1_Hs_symbols-Unnamed_788
Genes (204): ACBD5, ACKR3, ACTA2, AIG1, ALPK1, APOE, AQP4, ARHGAP18, ARL2, ARL8B, ARMCX2, ARR3, ASB4, ASIP, ATAT1, ATOH1, ATP10D, ATP2A1, ATP5F1B, ATP6V0E1, AUP1, AURKB, BAD, BCOR, BEND3, BMI1, BMPR2, BOK, BRCA1, BRSK1, BST2, CACNA1E, CACNB4, CAMKK1, CCL3L3, CCL5, CD1D, CD40LG, CDC25C, CDC34, CDC6, CDNF, CELF4, CENPP, CEP170, CFAP43, CHD7, CIAO3, CLDN11, CLEC12A, COPB2, CORO2A, DBF4B, DISP3, DOCK6, DPH7, DUSP22, DUSP26, DYNLT3, EFHC2, ELOVL4, EVX2, FBXL20, FBXO31, FBXW7, FERMT1, FGF11, FNIP1, FRMPD3, FTO, FXR2, FZD1, GDF6, H4C13, HAP1, HELT, HHAT, HIPK1, HNF1B, IL21, IMP3, IMPDH2, INA, INSR, ITGAX, ITGB1BP1, ITGB2, JAK2, KDM4A, KHK, KIR3DL2, LCP1, LPL, LRP5, LRRC59, MAGEA1, MAGEC2, MAP1A, MAP3K20, MAP3K7, MAS1, MGARP, MNS1, MPDZ, MRPS35, MT-ATP8, MTNR1B, MUC2, MYB, NCOA5, NEUROD4, NFE2L2, NFYB, NGF, NINJ1, NKAIN1, NMT1, NMUR2, NOX4, NR1H2, NRAP, NSD1, NTRK1, OAZ2, ODF2L, OR51E2, OR5B12, P2RX7, PAPPA2, PARP9, PCM1, PCNT, PDE3B, PDGFRB, PIGT, PIK3R3, PLA2G2A, PLA2G2F, PLA2G3, PROX1, PRPF3, PSENEN, PSMC5, PSMD1, PTMS, PTPRM, RAB28, RAPGEF2, RBM3, RBP3, REEP5, RGS2, RHEX, RNF216, RRM1, SEMA3F, SGIP1, SIAH2, SIX4, SLC25A12, SMAD6, SMPD3, SNAP23, SNCB, SOCS6, SORCS2, SOX3, SPATA9, SPHK2, SPTBN5, SREBF1, STARD13, STX4, STYXL1, SUMO1, SVOP, SYT5, TAF6, TBX20, TF, TGFBR1, TIMP3, TNRC6C, TRIM15, TRIM46, TRIM49, TRIP4, TTF2, TWIST1, TYK2, UBE2G2, UBE2N, UCP1, UFD1, UPF3B, USP17L7, UTRN, WNT1, WNT11, WNT2B, ZBTB16, ZG16, ZNHIT6, ZNRF1

Column: mmc5.xlsx-h_all_v2022_1_Hs_symbols-Unnamed_789
Genes (204): ACTB, ACTN2, APOBEC3G, ARID1B, ARL2, ARL3, ASAP3, ASB2, BAX, BDH2, BIRC6, BMP1, BRIX1, BRSK2, BST1, C9, CALCOCO1, CAPRIN2, CCL19, CCR2, CD2, CD6, CD74, CDC27, CDH23, CELF4, CEMIP, CEP70, COMMD3, CREB3L1, CTC1, CWF19L1, CYP26B1, CYTIP, DCUN1D5, DGKZ, DISP3, DOC2B, DOCK5, DRAP1, DUOXA2, DYNLT2, EEF1E1, ELL3, ELOVL6, ENC1, ERGIC3, FGF12, FMNL1, FZD4, GDF6, GHDC, GLB1L2, GPAM, H2AC25, H3C11, H3Y1, HERC6, HGS, IDO1, IFT56, IGF2, IHH, IKZF4, IL1R2, IRS4, ITGB1, ITGB3, JAK3, KCNK5, KIF2A, KIF3B, KLHL21, KNL1, LCK, LEF1, LEP, LRP6, MACO1, MAG, MAGEA2, MAP3K7, MAZ, MB, MC1R, MED1, MEN1, METTL14, MICAL1, MOV10, MT-CO1, MTTP, MUC3A, MUCL1, MUS81, MYC, N4BP1, NAPG, NCEH1, NEFH, NFKBIA, NFYC, NGFR, NHERF1, NINJ2, NOS2, NOX3, NPTX1, NR0B2, NR1H2, NRARP, NSUN2, NTF3, OPRD1, OR4P4, OR5AN1, P2RY1, PABPC3, PAK3, PARL, PARP11, PDE3B, PDE4B, PDK4, PDX1, PENK, PER1, PGLYRP4, PIGM, PKN2, PLA2G5, PPM1F, PREX1, PSMD2, RAP2A, RAP2B, RBM4, RBP4, RBX1, RGMA, RIPOR1, RNF10, ROM1, ROR2, RRM2, SERPINE1, SESN2, SFMBT1, SGCD, SHMT1, SLAMF9, SLC11A1, SLC12A9, SLC28A1, SLC30A1, SLC30A10, SLIT2, SMAD9, SMOX, SNCA, SOX4, SOX9, SPATA16, SRF, SRMS, STAR, STEAP4, STRBP, SULT1A2, SUPT3H, SYNGR3, SYT1, TAF7, TASL, TBX1, TBX20, TCF7L2, TFE3, TGFBR2, TIMP4, TNFRSF11A, TRIB3, TRIM14, TRIM25, TRIM33, TRPV2, TUBAL3, TYRO3, UBE2H, UCP3, UGGT2, UMOD, UPF3A, VANGL2, VAV1, VDAC1, VPS28, WNT2, WNT9A, WNT9B, ZFAND4, ZNF343, ZNF446, ZNF860

Column: mmc5.xlsx-h_all_v2022_1_Hs_symbols-Unnamed_790
Genes (203): ABCC8, ACRBP, ACSM2B, ACTR8, ADAMTS20, AIP, ARHGAP12, ARHGAP21, ARRB1, ASPA, ATP1B2, ATP5F1B, AVPR1B, BACH1, BBOF1, BCCIP, BCL2, BNIP2, BOK, BRAF, BTK, CABP4, CACNA1F, CAPZA3, CCDC51, CCDC68, CCIN, CCL21, CD200, CD276, CD28, CD3D, CD44, CD81, CDC34, CHD8, CHRNA9, CLRN1, CNGB3, COA8, COPS3, CSMD1, CTNNBIP1, CXCR4, DGKE, DHX33, DOC2A, DOCK10, DYNLT1, ELOVL4, ENPP1, EPC1, EPPIN, EXO1, EXOSC5, FASTKD3, FGF13, FMNL3, FOXRED1, FZD7, GBA2, GINS4, GPR137B, GSTT2B, H2BC9, H4C5, HAP1, HDAC11, HMGCLL1, IKBKG, IKZF5, IL18RAP, IL20, INHBA, IRX3, ITGA6, ITGB2, ITGB4, JUN, KCNE2, KDM4D, KIF14, KIF3C, KLHL14, LCK, LCP2, LETM1, LGALS3, LHX1, LPL, LRP5, LRP6, LSM7, LYN, MAF, MAGEA3, MAPK12, MAVS, MC1R, MC2R, MEOX1, MFN2, MRPL33, MT-CO2, MUC4, MYD88, MYLK, MYO15A, NAPA, NEFL, NELFCD, NEURL1, NFKBIL1, NGF, NHLH2, NOTCH1, NSG2, NTRK3, NUMA1, NUP214, OGT, OPN1LW, OR4C15, OR4D10, OSBP, OVOL2, P2RY4, PAFAH1B1, PAX6, PDE4D, PER1, PGLYRP1, PGR, PIM3, PLAG1, PLPPR2, PLXDC1, PPM1A, PRAMEF7, PRKAA1, PRKAG2, PRKCA, PSMD3, PTAFR, PTCH1, PTPN11, PUM1, PURA, RAP2B, RARA, RASGRP1, RBM41, RIC1, RIT2, RORA, SCGB1A1, SLC11A2, SLC18A1, SLC22A11, SLC4A4, SMARCA5, SOCS5, SPAST, SPG11, SS18L2, ST8SIA6, STIL, STRADA, SULT1A1, SYT12, SYT5, TADA2B, TAF9, TBC1D15, TCF7L2, TCP11L1, TF, TFRC, THBS1, TMA16, TMEM108, TMEM231, TOMM70, TRAPPC4, TRIM26, TRPV1, TSSK1B, TUBB6, UBE2I, UBE4A, UBP1, USP4, USP47, VAV1, VIM, WNT5A, WNT9B, WT1, XYLT1, YWHAH, ZNF71, ZNF879, ZP3

Column: mmc5.xlsx-h_all_v2022_1_Hs_symbols-Unnamed_791
Genes (201): ABCC3, ACTC1, ADGRE3, ADTRP, AGPAT5, AMBRA1, ARHGAP18, ATF4, ATP1B1, ATP2B4, ATP6V0A4, BANF1, BBS4, BCL11B, BCL2, BNIP3, BRIX1, CAB39, CAMK2N2, CAPRIN2, CASQ1, CBX4, CCL2, CCN3, CD177, CD47, CDC42, CENPT, CFL1, CHAC1, COL5A3, CPA5, CRIPTO, CRLF1, CTLA4, CX3CL1, CYSLTR2, DDR1, DGKD, DHRS7, DHX33, DHX34, DHX35, DLEC1, ELP1, ENPP2, EPPIN, ETV7, FBXO44, FGF14, FIBP, FOSL1, FUOM, FZD8, GABRQ, GBA3, GTF2H5, GTPBP1, H3C1, H4C13, HAMP, HAUS7, HECW2, HMCES, IGFBP3, IL36R, IMMP2L, INHBB, INTS12, IP6K2, IPPK, IRF6, IRX1, ITGB3, ITGB5, JAGN1, JUND, KIF5A, LCN2, LDHA, LGALS8, LGALS9, LIG4, LPAR2, LRP5, M6PR, MACIR, MAD2L1, MAFG, MAGEA4, MAPKAPK3, MBP, MC3R, MCF2, MCIDAS, MEOX2, MFN2, MMP25, MT-CO3, MT1HL1, MT3, MTMR8, MUC5AC, MYOG, NAA50, NAGPA, NDFIP1, NECAB1, NEK1, NIN, NINJ1, NIPAL2, NKX3-1, NME2, NRDC, NUMA1, OR4D9, OSM, OVOL2, P2RY12, PAK3, PARP10, PDE4B, PDK2, PEBP1, PGC, PICK1, PITX1, PLCG1, PLXNA4, PPIA, PPP3CA, PRAMEF25, PRKCB, PTEN, PTPRA, RAN, RARRES2, RASSF2, RASSF7, RC3H2, RCVRN, RIC3, RNF112, RNF6, RP1, RPL23, RSAD2, RTN4, RUBCN, SLC17A7, SLC18A2, SLC30A2, SLC39A4, SLC4A10, SLF2, SMO, SOX9, SPATA22, SPOCK3, SRC, SS18, STAT1, STIM2, SULT1A3, SYNGAP1, TAF1, TAF10, TAFAZZIN, TFRC, TGFB1, THBS4, TM4SF5, TMF1, TNKS2, TRIM39, UBE2L3, UMOD, UPF1, USP1, USP47, VAMP2, VASP, VAV2, VDR, VPS18, VPS25, VPS37C, WAS, WDR48, WNT6, XBP1, YES1, YIF1B, YTHDF2, YWHAE, YY1, YY2, ZDHHC7, ZNF185, ZNF703

Column: mmc5.xlsx-h_all_v2022_1_Hs_symbols-Unnamed_792
Genes (202): ABCB1, ADAMTS3, ADIPOQ, AKT1S1, ALS2, AMBRA1, AR, ARFGAP2, ARHGAP12, ARHGAP22, ARID4A, ARNT, ARRB1, ASF1B, ATP1B2, AXL, BID, BMAL1, CACNA1C, CALCR, CAMK1, CARD14, CASR, CAT, CD3E, CD86, CDC42BPG, CDK5R1, CEP44, CHMP1A, CHRNA10, CIITA, COL14A1, COXFA4, CTDSPL2, CXCL10, CXXC5, DAZ3, DENND1A, EDC3, EFCAB7, EFHC2, EIF2AK4, EPPIN, EXO1, EXOG, FA2H, FBF1, FGF16, FGFBP1, FLVCR2, FMN2, FOXI2, G6PC2, GOPC, GRAMD1A, GRHL3, H4C14, HDAC9, HDGFL2, HGS, IGFBP4, IL18R1, IL33, ITGB5, ITGB6, JPH2, JPH3, KCNK4, KIF5B, LEP, LHB, LIG1, LIMA1, LIMS2, LOC100533997, LYZL6, MAK, MAL, MC3R, MC4R, MCCC1, MCL1, MOB1B, MRPS34, MT-CYB, MTR, MTRF1, MUC6, NAIP, NEK3, NMNAT1, NNMT, NODAL, NONO, NPC1, NRDE2, NRGN, NUP107, ODF2, OPN1SW, OR10V1, OR4A5, P2RX1, PAK1, PARP9, PCP4, PDE6A, PDK4, PDPK1, PITX2, POLR3K, PPIB, PPM1F, PPP3CA, PPP3CB, PRDX2, PRKAA2, PRKCZ, PSMB3, PTPRE, RAB37, RARA, RASAL3, RB1CC1, RCN3, RDH5, REG3A, RELB, RERG, RGS2, RNF113A, RNF186, ROBO1, ROCK2, RYBP, SALL4, SDC4, SERPINF2, SF1, SFRP1, SH3TC2, SIX1, SLC30A3, SLC44A4, SLC5A6, SLPI, SMAD1, SMAD2, SMARCAL1, SNX1, SOD1, SOX10, SPAG9, SRF, STAT2, STAT3, SULT2B1, SUZ12, TADA2B, TAF12, TAF4, TBC1D14, TBC1D24, TBXAS1, TEK, TGFB2, TGFBR1, THPO, TIMD4, TIMM29, TMBIM4, TMEM11, TMPRSS3, TNF, TRIM23, TRIM5, TSGA10, TSSK6, TVP23A, UBE2N, ULK2, VAMP7, VAV2, VCAM1, VCL, VCP, VGF, WDPCP, WDR33, WEE2, WNT5A, WNT7A, XRCC5, YWHAH, ZBP1, ZC3H12A, ZMAT3, ZNF250, ZNF391, ZNF557, ZNF830

Column: mmc5.xlsx-h_all_v2022_1_Hs_symbols-Unnamed_793
Genes (201): AAAS, ABI3, ACAT1, ACTA1, ACTB, ADAMTS2, ADGRG6, ADIPOR1, ADTRP, ARF1, ARHGEF7, ARID4B, ARRB2, ASPN, ASTN1, ATPAF2, BAG4, BCL3, BMAL1, BOLL, BRAF, CA4, CACNA1A, CACNA1I, CACNB2, CACNG7, CARS2, CBX4, CCN4, CD3E, CD4, CDC25C, CDK1, CDK5RAP3, CHMP1B, COLEC12, COX18, CRACR2A, CRIPT, CYBRD1, DAZ2, DCDC2, DCLK1, DMRT3, DNAH3, DOC2B, DUS3L, EIF5B, ELAPOR1, ELL3, ELOVL1, ENPP1, EZR, FEZF2, FGF17, FRMD4A, GPRC5B, GRIN1, H2AJ, H4C9, HERPUD1, HHATL, HHIP, HJURP, IFT74, INCENP, INHBE, INS, IPO11, ISL1, ISYNA1, ITGB1BP1, ITGB6, ITGB7, KMT2D, KMT5C, LAPTM5, LARP6, LEPR, LGALS1, LIF, LIG3, LIN7C, LMNA, LONP2, MAGEA6, MAPT, MARS1, MC4R, MC5R, MDM2, MINK1, MITF, MT-ND4, MTDH, MUC7, MYD88, MYLK2, NAP1L1, NBDY, NCK2, NDRG2, NDUFA9, NELFE, NEO1, NKX3-1, NMI, NMNAT3, NODAL, NOS2, NOTCH1, NPM1, NTHL1, NUCKS1, OCA2, OPHN1, OR4A16, OR6X1, P2RX7, PAWR, PAX2, PHACTR2, PIK3R3, PITX3, PIWIL3, PLA2G10, PLS1, POM121L2, PPHLN1, PRKACA, PRKCD, PRPH2, PSMD10, PTPN1, PTX3, RAB3A, RBBP4, RDH14, RECQL5, RGL3, ROBO2, ROCK2, RPE65, SALL4, SARAF, SAXO6, SDCBP, SERPINE2, SGTB, SIPA1, SIX3, SLC17A6, SLC30A4, SLC48A1, SMAD2, SMAD3, SMPD1, SMPD4, SNX2, SOCS5, SOD2, SOX11, STAT3, STAT5A, STRA6, SULT2A1, SYNJ1, SYT7, TAF4B, TAF7, TCF3, TEK, TERT, TGFBR1, TH, TIMP4, TLR3, TMEM53, TNFAIP3, TNIP2, TRAT1, TRIAP1, TSPYL5, TTYH1, UBE3A, VAV1, VCP, VDR, VEGFA, XCL2, XRCC5, YES1, ZC4H2, ZEB1, ZFAND2A, ZFP57, ZFY, ZFYVE28, ZNF207, ZNF410, ZNFX1

Column: mmc5.xlsx-h_all_v2022_1_Hs_symbols-Unnamed_794
Genes (200): ACADS, ACTG1, ADAMTS1, AIFM1, AKIRIN2, ASCL1, ASPA, ATF4, ATP5F1C, BAX, BCL3, BHLHE41, BLVRA, BMP2, BNIP3L, BRIP1, BZW1, CAB39, CACNA1B, CACNA1D, CACNA1H, CACNA1S, CALR, CASR, CD2, CD3G, CD70, CDK12, CDKL3, CELF6, CEP290, CFHR5, CLSPN, CNOT4, CNOT6, COMMD7, CYB5R2, DAZ4, DCLK3, DENND4C, DET1, DLG5, EGLN1, ELOVL1, ENAH, EPS8L1, ERBIN, FGF18, GBA3, GMFG, GPRASP3, H2AC14, H2AZ2, HR, HSD17B7, IFT88, IRAK1, ITGA2, ITGB7, ITGB8, KIF23, KIF27, KIF5C, KNDC1, LGALS2, LIF, LIFR, LIG4, LILRA6, LMX1A, LRP8, LUM, MAGEA8, MAX, MAZ, MCL1, MEF2C, MET, MFN1, MRPL24, MRPS22, MRPS35, MRS2, MT-ND5, MYCL, MYO6, NEDD4, NFATC4, NKX6-1, NOG, NOS1, NPY, NRROS, NSF, NTSR1, ODF1, OR4A15, OR6M1, ORMDL1, P2RY1, PAK1, PAQR8, PARP10, PAX6, PAX8, PCBP1, PDE6G, PDPK1, PELI1, PIAS1, PICK1, PIDD1, PINK1, PIP4P1, PJA2, PKNOX1, PLA2G6, PLXNA1, PPP3CC, PRKCE, PRSS12, PTPN1, PTPRN, PXN, RAB2B, RALA, RALGAPB, RAP2C, RBBP7, RBM3, REEP4, RELA, RGR, RHBDF2, RNF103, ROCK1, RPL26, RUBCN, S1PR2, SBDS, SCAF11, SCN4B, SCO2, SERPINB9, SFRP2, SKI, SLC30A6, SMAD3, SMAD4, SNAP25, SNX29, SOD1, SOX12, SPOCK2, SSBP1, ST8SIA2, STAT5B, STIM1, STX19, SUMO1, SYK, SYNJ2, TAF3, TAF6, TAOK1, TCF15, TCF7, TCIM, TFAP2B, TFRC, TGFBR2, THOC7, THRSP, TLR4, TNFRSF1B, TRPC7, TRPV1, TUFM, TUSC3, VANGL2, VCAM1, VDAC2, VEGFA, VEGFB, VIP, VNN1, WDR33, WIZ, WRAP73, YES1, YY1, ZC3HC1, ZCCHC17, ZDHHC2, ZGPAT, ZMIZ1, ZNF35, ZNF81, ZNFX1, ZPR1

Column: mmc5.xlsx-h_all_v2022_1_Hs_symbols-Unnamed_795
Genes (200): ACSL5, ACVR2B, ADAM17, ADGRG6, AIMP1, ALX1, APP, ARRB2, ATG12, ATOX1, ATP1A3, ATP1B3, ATP5F1B, AURKA, BAAT, BCAR1, BCL6, BIRC7, BMP2, BPGM, BSND, BTD, CACNA1C, CACNA1G, CACNB4, CALM2, CALR, CD247, CD74, CDC14B, CDK16, CERS4, CITED1, CLTRN, CNOT12, CNTN5, COA5, CRACR2A, CXCL9, DCSTAMP, DERL2, DERL3, DSCAML1, DTNBP1, EEFSEC, EIF4A3, EPPIN, F11R, FADS1, FBH1, FBXO38, FGF19, FOXJ2, FURIN, FUZ, GALP, GBA2, GHRL, GNG13, GRN, GUF1, H2BC3, HACD3, HDAC7, HEG1, HOMER1, HPSE, IPO9, IRAK2, ITGA3, ITGB8, ITPR3, KATNAL1, KCNAB2, KCNJ8, KDM3A, KIF13A, KIF21A, KIFC3, KMT2A, LGALS3, LIMK1, LITAF, LRP8, LYL1, MAGEA9, MAP3K3, MAZ, MBL2, MCM10, MEF2C, MTMR2, MTNR1B, MTSS2, MYOC, NCBP3, NDFIP2, NEDD9, NKX2-1, NLK, NOG, NOTCH4, NPM1, NPY, NUP88, ODF2, OR10G4, OR10W1, ORMDL3, P2RX7, PARVA, PDE6H, PELI1, PHOX2A, PIK3CB, PIM3, PINK1, PLAG1, PLXNA2, PPP1R26, PPP1R3D, PPP1R3G, PRKG2, PSMD12, PSMD6, PTCH1, PTPRB, PUM1, PXDN, PYGL, RAB2B, RAB9B, RAD23B, RALGAPA2, RAP1A, RBM4, RGS16, ROCK2, ROM1, RPS6KB1, RRAGD, RSPH6A, SELENOI, SENP7, SHC4, SIRT7, SLC25A22, SLC4A1, SLC8B1, SMAD1, SMAD4, SNCA, SOD2, SON, SOS1, SPHK1, SPIRE1, STAT6, SYNJ2BP, TAF7, TBX10, TCF7L2, TCTA, TFRC, TGFA, TGFBR3, THAP1, TMEM184C, TMOD1, TNF, TP53, TRAPPC10, TRAPPC12, TRIB3, TRPV4, TSPAN10, TSPYL2, TTBK1, TUBB1, TWF1, UBTFL1, UCHL1, USP6, USP7, VCL, VDAC3, VEGFB, VEGFC, VPS35, VPS4B, WFS1, WNT7A, YTHDC1, YTHDF1, YWHAH, ZAP70, ZBED2, ZFHX3, ZNF580, ZSCAN21

Column: mmc5.xlsx-h_all_v2022_1_Hs_symbols-Unnamed_796
Genes (195): ABCE1, ABITRAM, ACSBG2, ADGRB1, AFAP1L2, AICDA, ALKBH8, AP3B2, AP3D1, APRT, ARF5, ARHGDIA, ARMC2, ARMCX3, ARRB2, ASCL2, ATG13, ATP1A1, BAK1, BCAR3, BDKRB1, CACNA1D, CACNA2D1, CACNB2, CALR, CAV1, CCN3, CD19, CD1B, CD244, CD36, CD4, CDC20, CDC42BPB, CDC50A, CDH26, CDKL5, CELF5, CEND1, CHRNA6, CIRSR, CLPB, COPZ2, COXFA4, CREBZF, CUL5, CXCR4, CYB5R1, CYRIB, DCUN1D2, DENND11, DYNLT1, EFL1, EZR, FBXL19, FGF2, FHOD3, FIGNL1, FOXP3, G6PC2, GHRL, GJC2, GRAPL, H4C5, HASPIN, HEG1, HSPA6, IRF1, ITGA4, ITGB1BP1, JAG2, KDM3A, KIF16B, LEF1, LGR6, LIMK2, LMNA, LMX1B, LRAT, LY6G6D, MAGEA10, MAL, MAP3K4, MAP3K7, MAPK1, MBD5, MC1R, MCL1, MED17, MEN1, MSR1, MUL1, MYO6, NADK, NCAM1, NDC1, NDRG4, NELL1, NFE2L2, NKAP, NME1, NOP10, NOTCH2, NPEPPS, NPPA, NUMBL, NUP98, OAS1, OR10G7, ORAI1, OSTC, OTUB2, PAEP, PAFAH1B1, PAK2, PDCD5, PDGFA, PEAR1, PF4, PIK3CG, PLAGL1, PLXNB1, PPFIA3, PPM1D, PPP3R1, PRKCG, PSAPL1, PSKH2, PTEN, PTPN11, PTPRC, RAB8A, RARA, RARS2, RBX1, RGCC, RHBG, RHO, RMDN1, RND2, ROCK2, RORB, RPS6KA3, RSAD2, RSF1, SAMD4B, SAMSN1, SCG2, SCX, SECISBP2L, SEMA3E, SEPTIN11, SGCE, SHQ1, SIGLEC10, SIRT6, SLC1A1, SLC24A3, SLC30A5, SMAD2, SMARCAD1, SOD1, SORL1, SPARC, SPOCK1, STK11, SYTL1, TAF9, TARS1, TGFA, TGFB1, THOC2, THPO, TIFAB, TMED7, TNF, TNFRSF1A, TNNC2, TRAF2, TRIM25, TRPM1, TRPM3, UCHL3, UPF1, USP17L2, USP36, VANGL2, VEGFA, VEGFC, VPS72, WNT1, WNT7B, ZFAND1, ZFP36, ZNF530

Column: mmc5.xlsx-h_all_v2022_1_Hs_symbols-Unnamed_797
Genes (199): ABCB11, ADAMTS3, ADGRG1, AIMP2, ALMS1, AP5B1, ARRB1, ATAD1, ATG101, ATP13A1, BAD, BATF3, BCL11A, BCL2, BDKRB2, BLM, BSN, BTC, C1QB, CABS1, CACNA1E, CACNB1, CALCA, CALM1, CALM3, CAPRIN1, CAV2, CCN3, CD3E, CD47, CD5, CD6, CDC42, CDC73, CENPP, CEP41, CHD9, CISD2, CKLF, CYP4F11, DAZ3, DBNL, DDA1, DMAC2, DNAJC11, DPF3, DYNC1LI1, EEF1AKMT1, EIF4A3, EMC9, EZR, FBXL20, FGF20, FOXO4, FZD5, GPC5, GPR37L1, GRHL3, GRK1, H2AC8, HORMAD1, IL1B, IMMP2L, IRF2, ITGA5, JAK2, KAT14, KCNK17, KCTD7, KDM3B, KDR, KIF5B, KIT, KLHL31, LAT2, LGALS9, LIPE, LMBRD1, LPA, MAGEA11, MAOA, MAP3K5, MAPK3, MAPKAPK5, MASTL, MDK, MED27, MESP1, MET, MICALL2, MPPE1, MSX1, MVP, MYO7A, MYOT, NDEL1, NEDD4, NEFL, NF1, NFIB, NODAL, NOX4, NR1D1, NTF3, OAZ1, OR2AE1, PAK3, PCDH12, PDE6B, PDGFB, PECAM1, PI4K2A, PIAS4, PIK3R1, PLA2G3, PLXNB3, PNP, PRDM9, PRDX2, PRKAR2A, PRKCA, PRKCH, PRKRA, PRMT6, PSRC1, PTAFR, PTCH1, PTK6, PTPRJ, RAB1A, RAB7A, RARB, RGS2, RGS21, RNF144A, RORA, RP1, RPRD1B, RPS6KA4, RSPH6A, RTN4R, S100A14, SAGE1, SCAPER, SELENOT, SHCBP1L, SIRT6, SLAIN2, SLC1A1, SLC26A6, SLK, SMAD2, SMAD3, SMAD5, SNX6, SOX17, SOX4, SPAM1, SPAST, SPATC1L, SPG11, SPTBN1, STK11, SYBU, SYNGR1, TAF11, TAOK2, TARBP2, TAT, TCP1, TGFB1, TGFB2, THRA, TMEM70, TNFAIP1, TNNC1, TNXB, TOPBP1, TP53, TRAF5, TRIM26, TRIM64C, TSPYL2, UBAP1, UFD1, UGT1A4, UNC93B1, VIL1, WARS1, WASL, WNT5A, WNT8B, WWOX, ZBED1, ZBTB16, ZBTB7B, ZNF304, ZNF35, ZNF713
